Paper: PMC12777562
Gene lists read by software from the paper's tables and supplementary files (Rummagene). Names were converted to human gene symbols, whatever the organism studied; row order is not kept.

Column: aac.01478-25-s0001.pdf-5-S14
Genes (16): RPS23, RPS16, RPS28, RPS26, RPS21, RPS20, RPS17, RPS24, RPS18, RPS29, HTR1E, FAU, RPS25, RPS15, RPS27, RPS19
